Paper: PMC4359260
Source: Rummagene, which extracts columns of genes from supplementary tables. Genes are given as human symbols even where the study used another organism, and not in the table's order.

Column: oncotarget-06-846-s001.pdf-3-PKM2
Caption: significantly fewer of these vacuoles compared to HCCLM3 and HCCLM3-Mock cells. As shown in **Fig. S1A**
Genes (12): CCL8 MIF CCL22 CCL4 CXCL1 S100A8 CCL5 CCL21 CCL2 CCL19 CCL3 CCR2
